Source: Rummagene, which extracts columns of genes from supplementary tables. Genes are given as human symbols even where the study used another organism, and not in the table's order.

Genes (7): CD200R1, CD38, CD86, CEP55, EHD4, PRC1, RAPH1
Column: jcav17p0439s2.xlsx-Sheet1-Novel_Immune_Checkpoint

Genes (46): AHNAK, ANXA2, BRK1, C1QBP, CCT3, CD3E, CD4, CDH1, CEP55, CTTN, DHRS7B, EFCAB7, EHD1, EHD3, ENO1, ESCO2, ESYT2, FASN, FLNA, FLOT1, GAPDH, GNAS, GRAMD1B, HERC2, ITK, KLC2, LIMA1, MCAM, MYH11, NRAS, OGT, PCDH1, PPP1CA, PRC1, PVR, RND1, RNF149, RPL36AL, SHANK2, SLC2A12, SRC, SYNC, TJP2, TSG101, WDR1, XIAP
Column: jcav17p0439s2.xlsx-Sheet2-Novel_IC_Ligands

Paper: PMC12825432
